Paper: PMC5517520 (part 61 of 64)
Source: Rummagene, which extracts columns of genes from supplementary tables. Genes are given as human symbols even where the study used another organism, and not in the table's order.

Column: 41598_2017_5960_MOESM3_ESM.xlsx-Supplementary_Table_3-Unnamed_280
Caption: kinase substrates from PhosphoSitePlus6, we generated high, medium and low stringency consensus motifs for **3**  Supplementary Table 3
Genes (88): FCMR, ATR, APC2, CDC25B, SORBS1, GALNT7, LAMA3, CEP57, PDZD2, RIPOR2, TTN, LMNB1, FHDC1, SUN1, NDRG2, KLC2, NKX6-1, RALGAPA2, PLIN1, CHRM1, UNC5D, ADGRF3, CUL9, PATJ, PIGK, KCNS1, PGA3, PDE8B, MAN2B2, PGA4, RNF141, DBF4, MTUS2, SHANK3, FGFR2, USP34, TBC1D30, SLC25A24, FTCD, ISCU, HDAC5, POLR1E, AMER2, CLEC4G, ABCA4, HDAC9, NDRG4, ZNF770, SRSF7, CASP8AP2, PGA5, HEATR6, SRCIN1, SLAIN1, TBC1D14, TNFRSF6B, FGFR1, TRPV1, VPS45, SH3GL3, TRPV6, HDAC7, NGF, UNC5A, HIVEP2, DMWD, PPP1R3D, SACS, FRYL, CEP170B, FBRSL1, MED26, SYDE1, RNF225, HIVEP3, DOCK2, GTPBP3, POMGNT2, FRY, HDAC4, TMEM70, CHPF2, MCC, STAR, TTC7B, LEMD2, PSD, PANK2

Column: 41598_2017_5960_MOESM3_ESM.xlsx-Supplementary_Table_3-Unnamed_281
Caption: kinase substrates from PhosphoSitePlus6, we generated high, medium and low stringency consensus motifs for **3**  Supplementary Table 3
Genes (973): CD72, SPTAN1, PIBF1, DNAH9, EYA1, RIN1, FBXO10, KLKB1, TRIP11, LRRC71, CEP95, CCDC18, CDRT4, GOLGA8J, PHACTR1, MYCBP2, FAT4, ATG4D, TSC2, BACH2, RBM5, TAB3, SPATA31A1, MYH10, NHS, MYH2, RIMKLB, ZDHHC5, LEO1, SPATA31A3, DNMT1, OTOF, KRT40, PSD4, RACGAP1, MCM4, KRI1, ABCA1, FBRSL1, SPATA31C1, ADGB, LCN12, FILIP1L, C2orf80, CCDC68, ACSM6, CCER2, SCN11A, CNTNAP3B, KANSL1, FRMPD3, STC2, ENOPH1, IL20RA, CFAP126, IL17RD, RAB11FIP5, DNAH5, SLCO5A1, MAP1B, GABRB3, VPS11, CCDC39, KLHL14, BABAM1, TPX2, TRAM1L1, RAB3IL1, TNFRSF10B, SUPT20H, SHANK2, TERB1, SPECC1L, SSX2IP, SIPA1L1, TSHZ2, USP14, FAM133B, HDAC6, DNAJC13, BCL7B, BPTF, NKTR, POLG, PRTG, GTF2H4, AKAP12, TRIM17, SENP7, MYCN, PLXNC1, CXCR2, KIF26B, TRIM5, NVL, UCN, LONP1, SEMA4B, MYLK, MUC13, MIDEAS, ARHGEF18, SLC19A3, SAG, PLEKHG3, KIF1A, SLC10A7, MLPH, ANKRD42, NOSTRIN, GPR180, NT5DC2, NUP210L, GPR107, NDUFV1, OR10A7, MGAM, CEP162, CFAP69, CCAR2, MYH9, OR7D2, LURAP1L, TMOD2, SH2D4A, PCDH11Y, RAD51AP1, RPUSD1, UBE2F, PSMG1, C2CD4D, SLC46A1, FAM114A2, ERBB2, LMBR1L, PYGO2, DTHD1, EME1, MS4A2, SACM1L, MAPKAPK2, TCF20, ZC3H11A, POLE, ZC3H3, ARSI, OLFML2B, SLC26A9, ANKRD30B, PLPBP, IL2RB, DIS3L, IKBKE, CDKL5, MTG1, SMARCAL1, CEP128, PRR15L, SH2D1A, KIF15, ARHGEF17, RALGPS1, OR11A1, FNIP1, KIF3A, PDP1, MAMDC4, SPATC1L, ZBTB5, CACNG2, MBLAC1, GGCX, NIFK, EVC2, CUL1, NHP2, UPF1, NFE2, BIVM-ERCC5, ZBTB41, FOXO3, RBIS, PKHD1, MYO1A, ESYT1, NADK, CYP11B1, ERMP1, CXCR1, PIEZO1, NHSL2, EPC1, ATP6V1H, PDE3B, TESPA1, BIN1, DLG5, PROCA1, LARP1, GOLGA8M, ZNF18, ANKRD36C, OR5AK2, PPP1R13B, ASPM, LPAR4, MUC5AC, UBD, MAP1S, RGL3, CRACDL, TRIML2, TRAF3, TANC2, ITGA3, UTP3, SPEF2, C6, MSANTD4, SUSD5, ATF7IP, AFAP1, TACC3, SDHAF4, PHACTR2, RBM27, ADGRL3, PEX5L, ARRB2, CALHM6, BCL9, NPAP1, NFRKB, NEK10, FLT1, SLC37A4, WDR90, PRRC2B, MECOM, TMEM81, BDP1, SCRN2, GOLGA8Q, ANKRD30A, BMP2K, CHD4, MAP7, HARS1, ECT2L, CEP85, NAV1, SPATA31A7, SLC14A2, POMT2, MARK1, ZMYM4, ARMCX5, ARHGAP32, RIN3, DACH2, GTF3C1, RNF180, MYH14, VPS72, SHROOM4, ANKRD36, TCP10L, TFAM, ECPAS, CDK13, ABCA13, FAM193B, TSPOAP1, SYCP1, NCLN, GNPAT, OR1L3, SRSF6, MARK2, ACBD5, NCOA3, DCDC2, AURKAIP1, IAH1, TRPS1, PXK, TTN, VASP, TMF1, UBTFL1, ZGRF1, FNIP2, OPN1SW, CNTRL, RUNDC3B, RELT, DHX37, KIZ, ARPP21, C10orf71, ATP13A1, PRKDC, THOC1, HNRNPCL2, SORBS1, NCOA7, DCTN1, C4B, PHRF1, TBC1D24, PER2, TRPM3, R3HCC1L, GOLGA8T, PPIP5K1, EXOC8, HS6ST2, PRRT4, CWC25, TRPM7, MIA3, ARHGEF6, OLAH, LMAN1, AKAP9, SH2D7, CCDC88C, DDX42, ASXL2, TFIP11, ANKRD17, PLAGL2, EXOC3, CAST, PHYKPL, PRCP, SPATA31C2, CD33, EPS8L3, DIABLO, TPCN2, STAT5B, DACT3, SCN10A, IPO11, MYEF2, CDK12, RAD1, DDIT3, SYNJ1, CRYBG3, WDR62, CEP120, ZNF197, CFAP43, SPATA31A6, DOP1A, SPINK5, NRCAM, OXGR1, OR5M8, IP6K1, HOMER3, HDAC9, SEMA3D, NFATC2IP, ANOS1, DOCK5, WASHC2C, SPRY3, CCDC88A, LCOR, DNAI7, HMGCR, PODXL, PPP1R21, APBA3, PHKG1, VPS13A, CNTN6, TOM1L1, KIF5A, GOLGA8S, PAPOLG, SPATA31F1, CLEC4G, C6orf15, REPS1, CYP11B2, AP4E1, WIZ, RBM19, AKAP6, GOLGA8N, ULK1, AFTPH, HOXA3, TMEM51, COBLL1, EYS, ZNF160, DST, MUC19, SLC22A9, ARMH3, LRBA, ATP6V0A1, MAP4K3, NOL7, SP100, PIEZO2, DSN1, NTSR1, PRICKLE2, MIP, RSF1, ZNF512B, MTF2, SRRM2, NLRP6, SLCO4C1, MPHOSPH10, TNRC18, SEMA4G, DNMT3L, COG1, LPIN2, ZNF483, BMP3, IFT74, PRRG4, ESF1, ITGB4, PRR12, SVEP1, DUT, STK36, STX18, SNTB1, RNF225, ALMS1, CEP112, IRAK1, MUC16, TTF2, MST1, STAT5A, GOLGA8O, PKP4, PRAMEF13, MPPE1, SIGLEC12, IRAG2, XIRP2, WDR19, TIAM2, TAF4B, FOXL1, FAM91A1, NINL, PHACTR4, DDX31, IGSF10, CA2, POLR3D, ZFC3H1, OGDH, RFX7, NBEAL2, CRTC1, DSP, JAK1, ICE2, SIGLEC14, CNTLN, ZNF438, TULP1, ANKRD11, TRDN, PREX1, HEXIM2, BMX, MACF1, FAM171B, MYNN, INO80C, KIF23, ECHDC1, IQCN, PECAM1, MICAL3, SET, RAB40C, B3GALNT2, SPATA16, FAM47B, SLC25A52, ESYT3, PDE1C, GFM2, HECW1, MGA, EYA3, BTRC, ARHGEF11, GABRB2, PRKAG2, CENPE, GATAD2A, SDCCAG8, RIC1, NELFA, NUP98, CNTROB, NEFM, INKA2, ATP5PF, HCFC2, REXO1, OGN, SPAG9, SLC22A8, JMY, UBR4, FAM114A1, CTCFL, CLOCK, RNF17, RNASE4, UMPS, CFD, POU5F1, TSGA13, AGTR1, SLCO1B3, MAP7D2, MRPL40, SGMS2, UTRN, TRIM22, GINM1, PDE11A, ZC3H13, CA8, PKD2, FRMPD1, ZNF891, IFNE, HAUS7, CSF1, ACIN1, UNC13C, IFT46, BAIAP3, ARHGAP26, ANKRD12, NSUN7, MED1, DDX21, PABIR2, SPESP1, DBH, MLLT3, UACA, HEATR5A, TLK2, GOLGA8K, GPR171, FSAF1, SETSIP, DQX1, CNGA1, MS4A1, GRIK1, EPB41L1, ZC3H18, KCNMB2, C1orf53, L3MBTL1, FRMD3, MISP, RP1L1, CFAP47, ELP4, CD2, CORO7, TMEM74, MGAT4B, DEPDC1B, FYB2, CNTN5, CREBBP, ITGAE, ADGRG4, HASPIN, RIDA, DNAH2, MAPKAPK3, GABRB1, RCC2, HSD3B1, CTTNBP2NL, TRIL, CLASP1, SLC34A3, CNOT12, FSIP2, SRSF4, HSF2, KIAA1586, HOOK3, G3BP2, SASH1, NDUFS4, ADGRG6, A2M, URGCP, PLEKHA1, RAB3IP, PANK2, CAMTA1, RTF2, CGGBP1, CEP43, RIMS1, BPNT2, SPMIP4, MGARP, SLC27A5, MTERF4, MLH1, CAPRIN1, PRCC, FITM2, CHD7, TMEM260, PIGO, WNK4, PPP2R2D, PPP2R2C, ARID1A, MKI67, ST6GALNAC1, STS, KIAA1614, CXCL13, OBSCN, CXorf38, CAMSAP1, AK9, CABP1, RTTN, NCBP3, TTC3, U2SURP, CIB1, OR10A2, KIAA2012, ZBTB40, PRRC2C, TAF3, CDCA8, NCKAP5, CEP350, LRRIQ1, IFT54, VGLL1, MPHOSPH9, BTBD8, RIPOR2, SPATA31A5, AIFM2, SLC26A2, CGN, GRAMD2B, CNTNAP3, CEP57, NOL6, PCM1, RIMS3, OR5V1, FAT3, RASGRF2, GREB1L, QSER1, ARFGAP3, GMPS, PBRM1, PPP4R4, LAMC2, KSR2, NOP56, GARIN2, INTU, TGM6, PRRC2A, IGSF23, PNPLA2, NOVA1, KIF7, TET1, KY, LIAT1, POLR3C, EXD2, SLC27A1, HNRNPL, UTY, FARP1, DENND4C, REV1, ARID4B, ROCK1, KIN, PLEKHS1, SH2B1, SPATA31F3, CEP63, OVCA2, CCNB3, ATP2C2, CMA1, CCDC73, PRDM2, GRID2, PPP5C, LTN1, CLCN3, MON2, SENP2, TM7SF3, TDRD15, SACK1G, FAM47C, MSS51, COBL, CEP68, OR1L8, CCDC80, KAT6A, TMED3, SNX5, H1-5, SLITRK6, CEP295, DPYSL2, ABCG2, KCNS2, BRCA1, TDRD9, BCORL1, OR9I1, DENR, TRO, GAB2, GTF3C2, S100A6, TMC4, MARF1, ZNF843, NRK, LRRFIP1, SRRM4, TUT4, COL7A1, TRAK2, OR2J3, USP34, N4BP2, PPP2R2A, SPATA19, OGDHL, FAM133A, LETM1, SACK1H, SDC3, NAV2, DDX59, CARD6, TRIM51, TJP3, SLC35D2, OR13A1, SEMA6C, OR2T10, FBXO38, SYNE1, HLCS, AXIN2, MAD2L1BP, TFB1M, RPAP1, APOL1, BOD1L1, TMEM163, ANKRD36B, KCTD16, FIBIN, DIAPH3, TP53BP2, BICD2, FHOD3, ABCC10, VSIG2, CHD2, ANK2, ATR, CRPPA, ELMO3, EMSY, NPAS2, ZNF518B, SSH1, MKRN1, ADAMTSL3, TPCN1, AMZ1, C1orf87, SREK1IP1, MAPKBP1, PDS5A, SFMBT2, MYOM1, ASPSCR1, OPN5, H1-3, BRD2, RIMS2, ZNF658, CDK5RAP2, OXSR1, MAST4, OR14I1, LIX1L, OR5M9, SEH1L, BIVM, NOTCH4, PUDP, PRG4, ARGLU1, ARPC2, DNAH17, NAA30, INO80D, KCNJ16, LACTBL1, DIDO1, RUVBL1, SEMA3A, LOXL4, TXNDC9, CHD8, SPEN, KRT36, GCN1, RAB11FIP1, POU5F1B, NEMF, MYO1B, ERCC6L, GKAP1, CAMK2G, GABRA6, KIF16B, OTOP1, DR1, FASTKD2, PDE4DIP, HSPG2, MUCL3, DNAI3, ACVR1B, SOWAHA, DENND2B, LRPPRC, SLC23A2, EPC2, FAM204A, MAP2, KCNJ3, FAT1, C4A, PPP2R5D, CC2D1A, CLEC4D, CYP2C9, CLSPN, SHTN1, CAMSAP3, ABCA5, AHCTF1, PRRG1, ABCF3, ALS2CL, MED13, DHX38, SLFN12L, RACK1, PPP2R2B, CENPF, NECAB3, CLIP1, HNRNPCL1, PHACTR3, MAST1, MRNIP, SLC4A1AP, PTPRE, MED17, ZRANB3, NIN, SPEM1, KIFC1, PRKCA, EIF3J, BAG3, SLC30A6, KMT2A, UNC80, PNPLA1, HDAC5, ZNF540, ROBO2, SSB, C1orf198, MAP1A, SYNPO2, EIF6, CDCA2, BLM, TROAP, CCDC150, RNF168, EDC3, COL6A6, OTOG, C11orf24, HOXD12, PTGES3L, DNAH10, SIGLEC5, POR, ZNF397, CCDC110, EXOSC10, CHL1, PIK3CB, PLEKHG2, PCLO, USF3, MIDN, PI4KB, GOLGA8H, PMFBP1, SDK2, TCP11, ZFHX3, C9orf152, DCP1A, PGD, BAHCC1, ULK4, ARAP3, RALGPS2, NOL11, NIPBL, CDC42EP4, EDAR, TRAM1, ADAMTS8, GMIP, MTUS1

Column: 41598_2017_5960_MOESM3_ESM.xlsx-Supplementary_Table_3-Unnamed_284
Caption: kinase substrates from PhosphoSitePlus6, we generated high, medium and low stringency consensus motifs for **3**  Supplementary Table 3
Genes (7): PTK2B, SOX10, DNAH9, NOS3, TGFB1I1, OGDHL, NOS1

Column: 41598_2017_5960_MOESM3_ESM.xlsx-Supplementary_Table_3-Unnamed_285
Caption: kinase substrates from PhosphoSitePlus6, we generated high, medium and low stringency consensus motifs for **3**  Supplementary Table 3
Genes (77): CAD, IRS1, NCKAP1, TNRC18, TNNI1, MAF1, SACK1D, IFIH1, GPAT2, NAV2, OLFM2, ARID1B, NUAK2, CSF1, CRTC3, NLRP7, CAMKK2, KIF23, C2orf78, CPS1, PSD2, TICAM1, AKR1E2, GPR146, CDK5R1, COQ9, ZNF791, TRIM60, DOCK5, TRIM32, PSD4, SLC24A2, EXD3, RAI1, NLRP2, MTF1, APC2, STAB2, PPY, USP20, PHLPP1, ZNF77, CEACAM20, RALGDS, SIK2, RNASE4, EYA2, LRTM3, PIK3AP1, RAVER1, NCOA3, CRTC2, URB2, SRRM2, HTRA2, SPIRE1, TTC14, PLCH2, CBLC, TMEM237, ANAPC1, NUAK1, CSMD1, PPARD, BICRA, INPP5J, SUCO, RBM15B, TSLIG2, TECPR1, KDM2A, NF1, AMOT, SPATA2, FOXO4, CEP250, TEX11

Column: 41598_2017_5960_MOESM3_ESM.xlsx-Supplementary_Table_3-Unnamed_287
Caption: kinase substrates from PhosphoSitePlus6, we generated high, medium and low stringency consensus motifs for **3**  Supplementary Table 3
Genes (21): CEP164, DST, SRSF6, CLASRP, COL23A1, MACF1, HRH4, ARHGEF5, RAF1, MAP2K2, ZNF512, OR5H14, ZNF202, ADAMTSL1, MAP2K1, BAD, USP51, PLEC, XYLB, DPEP3, DNALI1

Column: 41598_2017_5960_MOESM3_ESM.xlsx-Supplementary_Table_3-Unnamed_288
Caption: kinase substrates from PhosphoSitePlus6, we generated high, medium and low stringency consensus motifs for **3**  Supplementary Table 3
Genes (61): ABCA4, FAM114A2, NUP85, THOC2, CRTC1, NLGN2, CAMTA2, MAPK3, CAD, OLFM1, NUDT21, MBD2, GABRG3, ROS1, CSRNP2, IFT43, ZGPAT, DIP2A, SERPINE1, GXYLT2, TUBGCP2, RAB3GAP2, SYNM, CEP350, MYOM1, AIP, PZP, SH2D3A, STIM2, RET, TIGD1, TANGO6, HECW1, WNK4, SERPINA2, DYNC1I1, MAPK1, ZZEF1, EHBP1, EIF5B, KIF24, SERPINA10, NUP160, SERPINA9, CUX1, A2M, VIRMA, VPS11, ERICH2, POMK, TPCN2, MKI67, MACIR, ANAPC2, PTGER4, IDUA, MICAL2, SERPINA3, SPOCD1, GOLGA8B, LRRC47

Column: 41598_2017_5960_MOESM3_ESM.xlsx-Supplementary_Table_3-Unnamed_290
Caption: kinase substrates from PhosphoSitePlus6, we generated high, medium and low stringency consensus motifs for **3**  Supplementary Table 3
Genes (6): DAB2IP, TBL1Y, AFF3, RIPK1, ARMCX5, LATS1

Column: 41598_2017_5960_MOESM3_ESM.xlsx-Supplementary_Table_3-Unnamed_292
Caption: kinase substrates from PhosphoSitePlus6, we generated high, medium and low stringency consensus motifs for **3**  Supplementary Table 3
Genes (62): FBF1, PRMT3, INCENP, CCDC14, GARRE1, SHCBP1L, MRGPRD, MUC3B, PHC1, SNRNP27, PTPRO, PPP6R2, NUP214, VWCE, FRY, NCOR1, APC, SEMA5B, TBP, MYH1, NLRP5, GPRIN1, CFAP65, SRRM2, MUC12, PRPF38B, WDR38, USH2A, PGCKA1, RASAL3, LRTM3, CAMK2D, EP300, ITSN1, TACC2, BAZ2B, IRF2BP2, HCN2, IRS1, HNF4G, GASK1B, HYOU1, CHERP, MLKL, CIROZ, SRSF5, TMEM245, CAMK2A, CCZ1, CLIP1, MUC16, DAB2IP, CCZ1B, CHD7, MUC5B, NDRG2, OR4C6, DAXX, PLK4, ATP8A1, GIGYF1, ANKRD17

Column: 41598_2017_5960_MOESM3_ESM.xlsx-Supplementary_Table_3-Unnamed_293
Caption: kinase substrates from PhosphoSitePlus6, we generated high, medium and low stringency consensus motifs for **3**  Supplementary Table 3
Genes (178): CENPA, BRWD1, PRUNE2, PPARGC1B, KDM3B, BCORL1, POLK, TECPR2, DES, MAP7D2, NKAPL, KLF14, PLXNB2, TOP1MT, MAGIX, CDC42EP4, FUS, CBX2, FGD6, ZNF358, CREBZF, CDRT4, SKOR2, SREK1, BMI1, RASSF8, PDE3A, PHF20, GALR3, FRMD6, MYL12A, OTOF, TTC14, RUSC2, SRRM2, MKNK2, CCDC28A, CWC22, OR7C1, ANKS6, ZNF592, ZNF608, WNK1, UBAC2, CLK2, FRYL, INVS, SON, RBM33, CCDC7, SULF1, RIMS2, SRSF11, NCOA6, ZC3H3, PKP1, NEK4, PCDHA9, CCDC86, PCDHA1, KLHL2, MLLT1, GRM6, ANAPC1, PNISR, MAPKAP1, MYL9, B4GALNT4, VILL, PHRF1, C11orf52, SOWAHC, DAAM2, COMMD3-BMI1, PCLO, RGL2, CSTA, RBM15, DGKK, TRPV6, ESD, UBQLN4, TWIST1, EAF2, RPUSD2, MAGEB18, ZC3H13, ATRX, MYL12B, SEPHS2, RSBN1, PAOX, RACGAP1, NEFL, RRAGD, ACIN1, MTCL3, PDE4D, PNN, BRD2, CCDC157, KMT2A, CHAMP1, SETD1A, FLG, CYFIP2, UTP20, HERC2, H2AB1, PCDH9, FAM133B, CACNA2D3, DNAJB6, NET1, DCUN1D5, RBM15B, SCAF11, PCDHA10, UTF1, PPP1R12A, GJA1, ZRSR2, BBX, SRRM1, SMARCC2, PPP1R12C, CCNT2, CLASRP, IL9R, PDS5A, DSP, GARIN1B, MCM7, PARP15, ZC3H18, GAB1, H2AB2, CYFIP1, MCM4, KIF23, MBTPS2, KRT10, TERF2, CLMP, LYSMD1, ASTN1, OSBPL10, CHD3, ADGRL3, LHX2, CTTNBP2, ARFGEF3, HNRNPA1L2, ASCL2, COL27A1, PCDHA6, AFF3, GAS1, OTOG, PLEKHG3, CACNA1G, HOXA2, MAST3, ROBO3, GATA6, COL5A3, POLQ, TMEM70, LENG8, PHF3, RNPS1, ZRANB2, FAM117B, SCAF4, CCDC39, SRRM3, MAML2, CDSN

Column: 41598_2017_5960_MOESM3_ESM.xlsx-Supplementary_Table_3-Unnamed_294
Caption: kinase substrates from PhosphoSitePlus6, we generated high, medium and low stringency consensus motifs for **3**  Supplementary Table 3
Genes (36): SRPRB, GJA1, RDX, EZR, SGIP1, RNF223, SRRM2, RBMXL1, OSBPL10, TTC14, BTNL3, KMT2C, OR7C1, MSN, CLASRP, ZDBF2, BRWD1, PPP1R12A, PIKFYVE, POLQ, MACF1, FAM133B, ACIN1, PTPRN2, PNN, JPH1, BTNL8, CYFIP2, EAF2, CDC42EP4, RBMX, CYFIP1, ZC3H3, MBTPS2, APC, PPP1R12C

Column: 41598_2017_5960_MOESM3_ESM.xlsx-Supplementary_Table_3-Unnamed_296
Caption: kinase substrates from PhosphoSitePlus6, we generated high, medium and low stringency consensus motifs for **3**  Supplementary Table 3
Genes (157): COP1, RAB11FIP5, CHERP, UBQLN1, SRSF7, ZC3H18, LRRC46, SPEN, ANKFN1, VASH2, OLIG1, SLTM, BCLAF1, MON1A, REXO1, TTC14, KIF1A, OLIG2, SRRM2, TOP2A, PHRF1, SRSF6, CREBZF, AKAP13, MSH6, MAPRE2, MUC19, BOD1L1, VPS35L, FRYL, KIAA0513, IER2, NECAB3, CLK2, ZRANB2, COL6A5, BAG1, MSH3, TSC1, SPHK2, EVPL, TOX2, ZNF106, NRXN2, USP43, NALCN, ACIN1, NFATC1, CD93, SETD2, ZFC3H1, RYBP, SCAF1, MAST4, ARHGEF11, KCP, RASGRF1, ARMC3, NKTR, METTL22, CLASRP, POPDC2, BPTF, RAD51AP2, DAB2IP, GPR87, MMP14, ABI3, LMTK1, LBR, PROM2, U2SURP, BRWD3, NFKBIE, FRY, CLMN, SRSF9, NFATC4, TMEM177, SLC12A5, GAN, PGR, AAAS, MUC3A, NHS, PHF2, CFDP1, SFSWAP, ARID3B, SSRP1, PLEC, TLK1, HNF1A, ENTPD6, HRH4, SHANK1, SP1, SRSF2, BAP1, MAST2, CEP120, USP2, PBX2, ERMP1, WIZ, PCDHGA2, CASR, MAST3, NBEAL2, WNK1, IRAG1, MYBBP1A, APPL1, TRA2B, ZIC1, THAP4, KRT1, CCM2, SP6, RPS6, CACNG8, MAST1, EIF3A, BCL2L11, RGL2, TMEM25, SRSF5, NSMCE4A, SRRM1, ALDH6A1, PCNX1, TNF, FAM47A, BRCA2, SPECC1L, KRABD3, PRDM2, PHKA2, DAB1, EIF4ENIF1, PRPF38B, RSRP1, SYNPO2L, KDM4A, ARL6IP4, CLEC16A, ARK2N, GYS1, FBF1, HMX2, CASP8AP2, RNPS1, DOCK2, GP1BA, SRSF4, TLE2, PCYT1B

Column: 41598_2017_5960_MOESM3_ESM.xlsx-Supplementary_Table_3-Unnamed_297
Caption: kinase substrates from PhosphoSitePlus6, we generated high, medium and low stringency consensus motifs for **3**  Supplementary Table 3
Genes (7): CEBPB, CREM, RPS6KA6, CREB1, RPS6KA2, RPS6KA1, RPS6KA3

Column: 41598_2017_5960_MOESM3_ESM.xlsx-Supplementary_Table_3-Unnamed_298
Caption: kinase substrates from PhosphoSitePlus6, we generated high, medium and low stringency consensus motifs for **3**  Supplementary Table 3
Genes (120): BCLAF1, SPECC1L, CDK13, NEDD4L, CLIP1, CGNL1, SH2B2, DOCK2, NUP93, MCC, ANKRD34A, KCTD16, BRWD3, LIPT1, SRSF6, ASH1L, RAB3IP, SRSF4, RIPK4, ABI1, SPEG, MRGPRD, CACTIN, DMWD, PNN, ZRANB2, CASR, CTNND2, WDR81, HUNK, AFAP1L2, USP8, IRS2, WDFY3, SRSF7, GPR153, ZC3H3, TMEM39B, CMTM8, CDCA7, PHLDB1, MATR3, STRC, PLEC, CHERP, LAG3, TAF4, NDRG4, SRSF5, EFS, FAM53B, PRPF38B, MROH6, FRYL, SFSWAP, ZC3H18, RSRP1, FAT1, SRRM1, S1PR5, AMBRA1, HMCN2, CCSER1, CHST10, YDJC, FDX1, MAP2K4, TFR2, KIAA0930, ZFC3H1, FIRRM, MAPT, TMEM184B, MYO3B, THRAP3, UCKL1, MEPCE, ACAN, CDCA7L, WNK4, SRRM2, SPEN, KMT2A, UNC80, HDAC7, MIDEAS, TTN, MSL2, ZNF395, SRSF10, NEK9, HECW1, VPS13D, NDRG2, ARHGAP21, PRR14, SON, CHD1L, CSF1, IRS1, MAP7D1, SREK1IP1, RSRC2, PCDHGB1, RIPOR2, SOWAHA, REPS2, KCNT1, FBRSL1, SRRM4, SORCS2, LIMD1, KANK2, PRKD2, KAT6A, RBM39, QTRT2, NDRG1, PHF3, FAM161B

Column: 41598_2017_5960_MOESM3_ESM.xlsx-Supplementary_Table_3-Unnamed_300
Caption: kinase substrates from PhosphoSitePlus6, we generated high, medium and low stringency consensus motifs for **3**  Supplementary Table 3
Genes (318): SRRM2, TRDMT1, SRRM3, MACF1, FPGT-TNNI3K, LRRC8D, SIPA1L3, MADD, EDC4, NR3C2, CNTN5, ACAN, ATG9B, ATN1, FAM133A, NUP58, FAM114A1, STARD9, CHD1, ARID4B, TNF, AOX1, KRT13, PIAS2, ASXL1, TNS2, BARHL1, DDIT4, ARID1B, SPTBN5, BCL6, NAP1L3, ZC3H11A, COL4A2, CMTM8, SP1, DLX4, MTOR, TP53TG5, NLK, WWC3, SRGAP2, TNNI1, BIRC6, SHE, PCBP4, KANSL3, TSC2, BSN, CSRNP1, NCOR2, OSBP2, USP24, LSM14B, PRR16, GORASP1, NKAPL, TNS3, NECAB2, CAMK4, KCNQ1, DLG5, KHDC4, ANK3, NHS, EPB41L4B, TNKS, UBAP2, LTB4R, PRDM2, E2F4, CKAP4, RIMS3, MUC3A, IARS1, KSR2, SYNPO2L, ROR2, LPP, DYRK1A, AMOT, PLEKHH2, LATS1, CRTC2, HTR7, C2CD5, TANC1, LMAN1L, MUC12, NUTM2F, MAGI1, FOXF2, ZFPM1, IRS2, ITSN2, SHC4, GPBAR1, PRRG3, ABLIM2, PCSK6, MDM4, WIPF2, ADAMTS17, APC2, MCC, CCSER2, RNF10, FBXO41, FBXL18, RBM15B, NAV3, THPO, LRRC36, MEGF9, RAX, BRAF, EIF5B, NDFIP1, SPATA18, NFE2L1, PIGH, CELF3, MAP3K9, SIPA1, KLHL1, NUTM2G, FCHO1, HUWE1, PROSER3, EED, MEOX2, FOXD2, AFF3, NR4A1, PHLPP1, CLMP, MICAL2, CBX2, SNUPN, GPR158, NFATC3, STK36, PPIG, PNN, SP8, SIPA1L1, CRTC3, SMG6, PPFIA3, PARM1, ZNF592, AP3B2, SREBF1, HSPG2, KIF26B, KIAA1217, ZFHX3, FAT2, HAND1, TBC1D10B, COBL, BLTP1, ARHGAP33, ZCCHC10, ADGRF3, ZBTB4, AGBL2, MUC16, EMSY, NUP214, CLASP1, EVI5, TULP2, MUC4, FAM124A, OLIG2, INPP5J, EML1, CSMD2, IRAK1, BAG4, MFF, PARP15, R3HDM2, ECT2, WWC2, INAVA, ZNF804B, CUX1, KLC2, BCLAF1, EPS15L1, GSE1, ERBB3, BAHCC1, ARHGEF12, CAPRIN2, RASA1, SIK1, TBC1D4, SIRT1, TSC1, TULP4, PPFIA2, TOR2A, ZDBF2, CHD9, ZC3H18, SPRY1, MAP4K4, ADCY8, CACNA1I, MUC5AC, DNAJC21, TIMM8A, ALG14, RNF19A, PLEKHG2, CCND3, PTPN22, PRR14L, TRIM64C, APC, LZTS2, EIF2AK3, TNIK, ROR1, MLH1, PLEKHA7, RLIM, POU2AF2, HHAT, IRF2, PHF1, CUL4B, RNPS1, FCHO2, ZNF410, PSMB5, TGFBR2, PRKAA2, SETD1B, TBC1D5, PAX8, NEURL1, SKI, RGS12, MED13L, EYA4, NKX6-1, NRIP2, POM121, BRD4, NRROS, RUNX1, ASXL3, UBR4, CEBPB, ASB3, BST2, DMTN, COL4A6, HSPB7, NUP153, CFAP97, MAP3K10, SYCP2, REXO1, EXPH5, POM121C, ACD, FOS, C1orf162, KMT2E, RTF1, NAB1, TSSK3, C12orf60, UBXN4, ROBO4, CHERP, ATXN1, SCYL2, CAGE1, WDR26, CTTNBP2NL, TNNI3K, BCL3, FOXP2, BRWD3, COL15A1, GPR137C, GPS1, KSR1, LOC102724428, HDGFL2, PPP1R12A, SRSF2, NUFIP2, SOCS1, ZNF646, SPACA3, FAM133B, GGA1, EML3, CHD8, CLIP2, RBM23, TENT4A, NMUR1, PPRC1, MECP2, TIAM1, KANSL1, KIAA0232, SOX11, FBXO33, COG1

Column: 41598_2017_5960_MOESM3_ESM.xlsx-Supplementary_Table_3-Unnamed_301
Caption: kinase substrates from PhosphoSitePlus6, we generated high, medium and low stringency consensus motifs for **3**  Supplementary Table 3
Genes (6): MEF2A, MEF2C, MYLK2, MYL7, RIMS2, RIMS1

Column: 41598_2017_5960_MOESM3_ESM.xlsx-Supplementary_Table_3-Unnamed_304
Caption: kinase substrates from PhosphoSitePlus6, we generated high, medium and low stringency consensus motifs for **3**  Supplementary Table 3
Genes (41): MYL12A, TPD52, ZBTB25, SELENOS, MYL12B, RBMY1C, TASOR, ANKRD36B, EIF2AK1, SNX19, DSCAML1, HPS4, ABCC6, FLG2, E2F8, TLE2, ABCC12, CDK5RAP1, MYL9, SRCAP, PDE4A, MYL2, KISS1, KRT24, CREBBP, SWSAP1, DTX2, FBXO42, NSMF, MEX3C, SPEG, PATJ, ABCC4, RBMY1F, PCDH7, FMN1, BICRA, RBMY1B, ZMYM4, ANKRD36, MYL7

Column: 41598_2017_5960_MOESM3_ESM.xlsx-Supplementary_Table_3-Unnamed_305
Caption: kinase substrates from PhosphoSitePlus6, we generated high, medium and low stringency consensus motifs for **3**  Supplementary Table 3
Genes (51): SLC2A6, MAP3K5, SHC3, ZDHHC8, KIF23, ZNF710, AMBRA1, CDH16, FHOD1, KIF26B, KRT76, CGNL1, NCKAP5L, SPSB3, ITGAD, ZNF474, SPATA2L, SEMA7A, VMP1, F3, WHRN, SUZ12, DNASE1L1, BEX5, ROBO3, WWC2, LTBP4, HTRA2, ARAP2, FHOD3, KIF26A, NEMF, FAM111B, NEB, OTUD7B, CLSPN, OTOS, SNRNP200, SLC25A28, CHERP, PURB, PRRC2A, OTUD7A, SLC11A1, TTLL7, ZCCHC14, LRRCC1, NGFR, TDP1, PRRC2B, U2AF2

Column: 41598_2017_5960_MOESM3_ESM.xlsx-Supplementary_Table_3-Unnamed_306
Caption: kinase substrates from PhosphoSitePlus6, we generated high, medium and low stringency consensus motifs for **3**  Supplementary Table 3
Genes (13): RSRP1, PPRC1, SRRM4, NKTR, RBM26, CHERP, SRSF6, SRSF2, CLASRP, SRSF5, SRSF1, SFSWAP, SRSF7

Column: 41598_2017_5960_MOESM3_ESM.xlsx-Supplementary_Table_3-Unnamed_307
Caption: kinase substrates from PhosphoSitePlus6, we generated high, medium and low stringency consensus motifs for **3**  Supplementary Table 3
Genes (21): ZNF33B, SLC12A2, ZNF555, ZNF37A, SLC12A1, ZNF84, ZNF672, ZNF394, ZNF75A, MUC12, ZNF248, ZFP41, SLC12A7, ZNF624, ZSCAN21, ZNF33A, IQCN, ZNF486, ZNF79, ZNF12, ZNF875

Column: 41598_2017_5960_MOESM3_ESM.xlsx-Supplementary_Table_3-Unnamed_308
Caption: kinase substrates from PhosphoSitePlus6, we generated high, medium and low stringency consensus motifs for **3**  Supplementary Table 3
Genes (66): LMTK1, ADGRG2, FCGR2C, LPIN2, CTCF, FOXO6, PKD1L1, HMGA1, HES2, CBX8, GLT8D2, KALRN, LCP2, RNF149, FBXO38, FCGR2A, UPF2, IFT38, TERF2, TSPAN8, XRCC5, JAML, GOLGA6D, DNHD1, CLEC17A, GOLGA6C, GINS4, PRKCSH, SRRM2, CHD9, EGR1, RAI1, GOLGA6A, PKN1, EDC3, TCOF1, KLHDC4, CEP68, HDGFL2, SPTBN1, KIAA1614, WAC, APP, VGF, CRX, MED13L, NINL, IFNAR1, MUC16, ARID4B, NSD2, TRIM37, CERS4, MGARP, MYCBP2, JHY, MGA, FDXACB1, EDRF1, ERBB2, GPRIN2, MUC19, GABRQ, LRRC56, PENK, GTF2F1

Column: 41598_2017_5960_MOESM3_ESM.xlsx-Supplementary_Table_3-Unnamed_310
Caption: kinase substrates from PhosphoSitePlus6, we generated high, medium and low stringency consensus motifs for **3**  Supplementary Table 3
Genes (212): NHS, KBTBD6, PHLPP2, EAF2, BRD2, GBF1, ATXN7L1, PRDM2, PPRC1, KMT2A, SYN2, TENT4A, TNRC18, PARG, SHE, BLTP3B, ING3, PHC1, SP4, RHOBTB2, MAP4K4, RELA, AFF3, MLLT3, FAM193B, BICRA, GGA1, ZCCHC10, EPHB6, BCLAF1, GLDN, TSHZ3, PIKFYVE, MUC5B, ZNF865, RNF10, MEX3B, ZC3H3, FGD4, DMKN, PWWP3B, ARL6IP4, TCP11, EPC1, NRG2, RASSF10, MAGEC1, R3HDM1, REXO1, MBTPS2, PPIG, SOX11, AKAP9, BCL6B, HOXA4, KIZ, RANBP10, CBX2, SCRT1, VEZF1, SERTAD4, FAM133A, CTTNBP2NL, SH3PXD2A, DYRK1B, ARID4B, EEIG1, BRPF1, ARHGAP33, JMJD6, HDAC9, TNKS, NR1D2, PLEKHG4B, CHD8, RAB3IP, SRRM2, ZBED6, NPAS1, DDIT4, EDC4, ZBTB4, EIF3CL, POU4F2, PCIF1, DLC1, JCAD, HDGFL2, SNAPC4, PNISR, NAF1, ARPP21, DNAH17, RNPC3, KBTBD7, SCHIP1, ARK2N, RAI1, MAP3K7, BRDT, CACNA1F, DBNDD2, HECTD4, MUC19, MLLT6, BHLHE22, PRG4, LRIG1, EAF1, IL9R, KSR1, ACIN1, NR1D1, ARID3B, BRD3, CEP350, NOLC1, POU6F2, NANOGP8, DACH1, HDAC5, MCTP1, PRR13, HOXD4, GTF2IRD1, NOL8, ST6GAL1, HDAC4, ZNF703, SALL2, TMEM40, NAP1L3, MLLT1, E2F4, NFE2L1, KIF3B, NR4A1, MLLT10, CCDC88C, KIT, PNN, MARK2, DNTTIP2, AFF1, BLTP1, SZT2, RIF1, SOX4, RBBP6, ZNRF3, EPAS1, OTUD5, CASKIN1, MPRIP, UBTF, SPATS2L, TMEM237, EIF3C, SERTAD2, PABIR1, RPRD2, ANKRD13B, DISP2, CDYL, FOXF2, SETD1A, RLIM, IYD, CIRSR, NKX6-1, DYRK1A, ZNF318, RIPK4, AFF4, CXXC4, BRWD3, MEIOC, CAND1, PLCH2, SETD1B, RNPS1, RNF126, VPS35L, SPATS2, IQCJ-SCHIP1, SHISA2, KLHL1, LZTS2, CFAP97, ATXN7, C19orf33, FAM133B, ZFP36L2, HEG1, ATN1, GAS2L3, MAP3K10, MUC3A, MYO18B, MUC3B, KCNMA1, ODAD3, NHSL1, NKTR, POU2F3, MEIOSIN, KCTD16, HOXD9, TOPBP1, DACH2, OLIG2, CHD9
